Source: Rummagene, which extracts columns of genes from supplementary tables. Genes are given as human symbols even where the study used another organism, and not in the table's order.

Genes (48): ADCY6, ALOX15B, CCR2, CCR4, CD109, CD27, CD28, CD44, CD79A, CD8A, CXCR3, EGR2, FOXP3, FSCN1, GZMB, HAVCR2, HPGD, HPGDS, IGFBP4, IL17RB, IL22, IL6ST, IL7R, IRF5, ITGA6, ITGAM, KLF2, LAG3, LIF, LYN, MMP2, MMP9, PDGFD, PRKAR2A, PTGDR, PTGDR2, PTPN13, SLAMF7, TGFBR3, THEMIS, TIGIT, TLR1, TLR2, TNF, TNFRSF4, TNFSF15, TOX2, XCL1
Column: rmdopen-2022-002672.nxml--Gene_protein_symbol
Caption: unedited HSB-2 parental cells identified 1166 DE transcripts (log2FC≥1 or ≤−1; padj≤0.05) (figure 3C; **table 2**)  CRISPR deletion of LINC01871 alters the expression of several immune regulatory transcriptsLYNCD109TNFSF15IL17RBIL22IKZF3 (Aiolos)PDCD1 (PD-1)CD27TNFSF8 (CD30L)LAG3CD79AEGR2THEMISCD8ACCL5FOXP3IRF5TNFRSF8 (CD30)SLAMF7TBX21 (T-Bet)IL6STCXCR3TNFRSF4CD44TGFBR3CD226SELL (CD62L)HAVCR2CCR4KLF2TOX2CCR2TIGITSLAMF1 (CD150)IGFBP4CSF1 (M-CSF)PTPN13TLR2PRKAR2AMMP9FSCN1PDGFDGZMBP2R×7ADCY6FGFBP2CSF2 (GM-CSF)TNFCD28XCL1TLR1LIFITGA6HPGDMMP2ITGAMIL7RPTGDR2ALOX15BPTGDRHPGDS

Paper: PMC9717416
